Source: Rummagene, which extracts columns of genes from supplementary tables. Genes are given as human symbols even where the study used another organism, and not in the table's order.

Genes (1810): SOX11, LRRTM1, CAMKV, VIP, FANCD2OS, FGD5, COL6A6, NPAS2, SPHKAP, KCNK6, RNF10, ADPGK, MAST1, TOP3A, CDH9, ASPRV1, REP15, TDRD3, CCDC66, WFS1, SH2D3A, MOCS3, RAMP1, FGFRL1, MAP1A, SSTR3, SPG11, GGA1, ENPEP, CYC1, HRC, OBSCN, ADGRV1, RLIG1, KIF24, HSPB9, OR5T2, ITPR2, KIF13B, FLT3, TAFA3, RBCK1, CHCHD3, RP1L1, TENM3, DNM3, FCAMR, NPC1L1, ZNF474, HTR7, ZNF362, AKNA, SLC17A4, ECEL1, FAM194C, PLA2G3, SWT1, ADAM33, KHDRBS3, LIG4, UBTD1, PCNT, UBQLN1, UBE2M, KLHL40, GDPD4, CLTB, MMP12, C1QTNF8, CARD10, ARAP3, MYO5C, PLCD3, VPS39, BUB1, CEP170B, SEL1L, TSPAN18, KMT5B, ABAT, B4GALNT4, FBXL14, PHRF1, FBRS, IDNK, MMEL1, GTPBP2, IL40, DOHH, ROGDI, CCDC138, EMILIN1, CSMD3, NHERF2, NFRKB, JPH3, IGSF9B, ZSCAN23, MT-ND4L, TBC1D19, HMGB2, ALPK1, ADD1, FAM185A, PSPN, DHH, PNMA8A, HOXC9, SLC16A12, GP5, AGAP2, RNFT2, NEBL, INAVA, ORC3, CACNA1A, STAT4, CHRDL2, SYNM, POLI, OSBP, FKBP7, NRCAM, SKIC3, FITM1, NCKAP5L, NRM, TNKS, TNFRSF25, SYNE3, RASA1, ERMN, SNAPC4, PROSER3, ERCC4, OR51S1, CAMK2B, PLEKHB1, IDUA, KIAA2013, HOXB8, NPFFR2, KCNK17, RAB11FIP1, CDC20, UGCG, AZI2, ATG2B, MTRR, CSTF2, SLCO2A1, TEPSIN, TTLL10, UBXN2B, PRMT9, CCDC107, RASIP1, PLD2, DRAM1, TTBK2, RECQL, HSD17B14, USH2A, TACC3, NPC1, SLC28A2, SLAMF9, TEX26, RALGPS1, ATP6V0E1, GADD45G, MYCBP2, SIDT1, EHBP1, DLK1, FKBP6, BNIP5, IRF2BPL, PRXL2B, ASCL4, SLC67A1, FAT1, RAI14, RELT, FADS6, PCDHA1, TTC24, KNDC1, TMEM161B, SAMD15, CACNA1B, MYH13, DCLRE1A, DTX3L, GRM1, FHIP2A, TNR, VPS9D1, MRPS30, SLC32A1, ADAM18, ATP23, MMADHC, CAPN8, DUSP2, DMGDH, TNIP2, CCDC142, C1QL3, SLC30A4, KIRREL1, NRAP, TBKBP1, ST3GAL6, LRRN1, CASP8AP2, SEMA4B, CFAP91, CCDC40, SCN4A, FOXP4, ACO1, SOX6, UCK2, SLC16A11, KLHL23, SURF2, METTL13, COL5A3, GTPBP10, PPP4R3B, ARSD, TMCC2, DGAT1, RNF167, RPS6KC1, PBX2, RNF145, RNF139, IFIT1, NBR1, HMGCLL1, CDSN, PPTC7, FGF20, NUAK2, AKAP6, SELPLG, CLPP, DBN1, GEMIN5, GSE1, HYI, RAB8B, ABCG4, VPS13B, MIMS2, MAP7D1, ZMYND15, ITGA2, ZNF219, TXNDC11, SMARCA2, EXPH5, PPFIBP1, GPR143, SEMA4F, IL18R1, HUWE1, LAMB1, BRIX1, PTPN13, GTF2H1, MSH4, TOP2A, DRC7, JCAD, AADACL3, KY, FAHD1, RELB, TNRC6B, PSMB11, PYY, TTLL4, CRYBA2, RCC1L, KRT84, STK36, SLC9C2, RANBP2, GNAT3, RASEF, WNK2, CGNL1, TTC17, MORC2, TMPRSS6, PADI3, OR52B6, FOCAD, CCDC89, ETHE1, DYNC1H1, NIPA1, CATSPERG, IFT54, ADAMTS7, CD74, MYO5A, EPB41L2, PRX, NPAT, FOXA2, RERE, CTH, TLR2, SMPD3, NWD2, XRN1, HMCN2, CLPTM1, ATP6V1G1, BARD1, OMA1, CENPK, ARIH1, ADRM1, FES, CCDC82, KLHL4, CAMK1G, ITGAD, LAMA4, MAPK9, WRN, SLC23A3, EXT2, ADAMTS12, ADAMTS3, MX2, RRBP1, LPCAT3, REV1, LMAN1, CRHBP, ROPN1L, RAB20, OTC, COMP, DHX15, DNM1, MN1, INTS15, PEX2, BLOC1S5, RIPPLY3, IMPG2, SLC23A1, SUN3, RIN2, INTS1, HNRNPA3, LRIT1, WDR35, KIAA1755, MTHFD2L, WDR75, TBC1D32, IGF2, DNAI3, RANBP3, SIX6, NAA25, LRRC38, GGACT, ADAMTS17, RPL10A, CDON, ATP6V0D2, ITPK1, ATP11C, C12orf56, LIG1, SYNRG, MED13, NCOR2, VSTM1, MAPK8IP3, PARG, GRM6, VPS13D, ABTB2, ARMCX5, NAV1, HOXB2, MDGA1, OTP, NOVA2, FGFR4, PTPRQ, GHDC, VWA5B1, FAAP100, CYP1A1, FANCM, NAB1, NT5DC1, ATP2A3, ATOSA, TTC9, RBM6, NDUFAF5, TMEM147, PKP1, SYTL2, MLH1, SPATA46, CDH26, HGH1, GTPBP1, MARK4, MAP3K1, CCDC197, C5orf15, PCDHGB4, TCF3, KLHDC7A, HAPLN4, SP6, BAZ2B, ZNF526, BIRC6, CMKLR1, CDC25B, MEGF8, IFT57, TECPR1, PRCP, DNAAF5, PTDSS2, TNFAIP2, TMEM82, ABCB7, TBK1, VSIG4, CYP2W1, PPL, TNFSF15, WDR46, SLC38A10, PRR7, AGA, PAX9, MDM4, PLEKHG3, OR4Q3, TRPM6, IGSF5, SLC2A10, SLC60A1, GBX2, KAT2A, TIGD3, CEP97, USP43, SNED1, AP5Z1, A2M, FRMD3, ARAP1, PTBP1, LRWD1, SLC67A2, PAPOLG, VAT1, DEF6, DICER1, POLR1G, KIF25, COL16A1, BTBD2, TXLNG, SPAG16, DIAPH1, LIMD1, TAOK2, B3GNT9, TMEM130, CST9L, ATP2B1, COG5, RPS19, NFKBID, LAMC1, AFAP1L1, SIVA1, SIPA1, CTF1, MXRA5, OPLAH, PTPN21, CDS1, CNTN2, IL36B, C1QL1, SYCP1, ZBTB46, LRRK1, PSRC1, ZSWIM9, ARHGEF19, DNAH6, SDK1, CYTL1, KCP, LRRC2, DALRD3, BMP10, RUNDC3A, CACNA1E, HTRA3, PVR, ENDOG, COL5A1, AKAP8L, CHCHD1, NCKIPSD, FBRSL1, TEX9, ZC3H14, SUPV3L1, GPI, CLPX, HERC3, AFAP1, DRG1, HGFAC, GRIN3A, COA7, HEATR5A, NEFM, USP28, PRKAB2, BPI, EMC9, PAXIP1, UNC45A, AUTS2, TRADD, TMEM132A, MAFB, TRPC3, LSG1, ODR4, PARS2, MTCH2, HECTD1, LONRF3, GCM2, ARPC5, MON1B, UBQLN3, HES3, CDR2L, HMCN1, CACNA1F, SOX30, TBC1D17, DOK5, ANKDD1A, HAPLN2, SLC19A1, DUSP8, PGLS, ZMIZ2, FLRT1, CDH10, LUC7L3, RBM10, DRC11, UFL1, MROH1, KCNN1, MSH2, DDX51, POMGNT1, SHANK2, KLHL42, MAD2L1BP, DNAH10, KIAA0319L, P4HTM, MOGAT2, OCRL, PEAR1, KMT5C, ANKRD42, MYH7B, DACT2, CEMIP, AIRE, IL18RAP, IGHMBP2, VCPKMT, TLR10, HCRTR1, CACNG4, MICU3, PALB2, KLF9, NRP1, CDKN2A, MTG2, RUFY4, BRD2, TDRD1, ZNF483, QTRT2, DLGAP3, SON, BRAT1, DDR1, SYNCRIP, NAALADL2, TCF25, NISCH, MSC, SHF, USPL1, TGS1, TTC1, F10, OR10AD1, CWH43, ARHGAP26, AP3B2, SLC38A1, GOLGA5, MEN1, ABCB10, NR5A1, ACACB, CLASRP, HOXD13, RAD18, ZNF556, SLC25A45, RAN, ITGAX, NAGPA, HJURP, SLC15A3, CEP72, C7, FAM131B, FAM53B, CCDC39, OR56A3, FHDC1, WDFY1, USP54, CDH1, AGO2, TBXT, GCKR, FOXH1, CIC, NPFFR1, TAS2R9, SCRIB, PTPRH, ZNF35, NSMCE3, HNRNPU, ELK1, MAPK4, REXO4, ZNF575, PPARGC1B, PIK3C2A, NUDT4, BTNL2, ENOSF1, ABHD18, C1orf198, CFAP157, NRGN, AOC2, IFIT5, RAB33A, UBE3C, NLRP5, PPP2R5B, DSC1, PIGL, CC2D1A, ERGIC2, TAF1C, MAMLD1, NKX2-5, ZNF503, HADH, CHST4, SAXO4, SH3BP1, PRSS16, KLHL11, FGF21, SLC66A2, MAP3K4, MRTO4, CCT2, FAM20A, OGFOD2, AFF1, TRIM33, ZYX, SLC26A5, TMEM87A, PLEKHG2, CIAO2A, ZNF165, PER2, CPNE1, DKK3, CNPPD1, ADAM19, SPNS2, RASSF1, PLAUR, NARS1, CHGB, TEAD4, HOXC10, PSMD3, DLAT, APBB1IP, AP5M1, ACSS3, DOP1B, ZC3HAV1, SCARF2, CFAP73, MAP4K5, MAN2B2, EBNA1BP2, MRPS18B, MBL2, ARL4C, SEC23IP, TMEM106A, MOGS, NUP210, CMAS, SPTB, ZNF862, PENK, CHTF18, COPA, ESPN, FBXL16, LTN1, ACE2, NXN, AP3B1, TCIRG1, TANGO6, SPPL2C, AGPS, ABCF1, B4GALT6, AKAP17A, ERBIN, PLEKHH1, SOX10, CALHM2, FSTL4, MCOLN1, JPH2, RRP8, DEPDC1, ALDH1L2, SPAG1, SLC8A2, CCBE1, ABCG5, AP2B1, NEU2, YJU2, ABCC10, BAX, CA5A, LEPROTL1, VIM, SUN1, CDX2, PXDNL, CDH22, CC2D2A, GLB1, NOC4L, TSPAN3, HTRA4, LRRN4, BNC2, RIPOR3, IQCN, KMT2A, ESPNL, HSPA4, SIX5, ACOD1, OLIG3, FER1L5, POLA1, ETV4, KIAA1549, DEPDC5, FASTKD3, BNC1, TP53BP2, ELP2, FBXO10, TBC1D16, LMNB1, USP19, RAB24, IRGQ, RSPH9, LTBP4, CFAP47, MYCT1, LMO3, PHC1, NOTCH4, HAUS5, PGF, EFR3B, ARGFX, DDX55, ANGEL2, UTP4, SREBF1, BCLAF1, ZNF292, LAG3, PSAT1, MUC5AC, CLIP2, FLT4, LBP, CEP57, KEAP1, PCM1, COL6A3, GDF7, KANK4, DBNL, LRFN3, SERPINA7, EMILIN2, ACACA, SLC28A1, CTDNEP1, EEF2K, TCEA2, NKX2-1, KLHDC9, ABCA8, SPAG17, ARHGAP30, ST6GAL2, DRD5, ARHGEF37, SLTM, PLVAP, THSD7A, RNF186, CDAN1, PITPNM3, GABRR3, WDR73, FBN2, UNC119B, ABHD17A, GPRIN1, COL26A1, CARD14, ATF6B, XRN2, HHLA1, OR9A2, TBX4, PEG10, TOMM34, MEOX2, IARS2, DHX8, FSCN1, SFSWAP, DDX60, ESPL1, IGFBP3, GPR108, IL10RA, FASTKD1, RANBP17, GHRHR, CALHM1, CLEC4F, CSNK1G2, CNTNAP4, EDIL3, RABL6, ADAMTS10, MDN1, PLBD2, COL18A1, GARIN1B, PLA2G4F, PCDH8, ZNF274, PPP1R3F, CIMIP4, MEGF11, RHOV, MPL, DNAI7, SLC35B3, DUSP6, DYRK1A, RIF1, SYCP2, RPGRIP1, IL12A, PLA2G6, PLK1, POF1B, GALC, UGGT2, EPS8L1, TSR3, PHOX2B, TPP1, ZNF804B, ZNF648, ZAP70, RIN1, ZWILCH, MDC1, MED22, FAM50B, ADAMDEC1, SYNE1, MYO15A, CEBPZ, SNTB1, PPP1R13L, EGR4, CHRNE, KIF1A, CACNA1H, CAMLG, EME2, CAPN15, FGA, ANKRD49, TULP3, DOCK6, SMAD6, IBTK, IMPA2, DNAAF9, IGSF11, ZSWIM8, KCNS1, BRF2, SHROOM4, WDR74, EGF, DNAJC30, SLC14A2, TADA2B, ENPP3, CCHCR1, CCDC88B, KIFC1, AADACL2, NSF, RNF123, NRG4, SPTBN4, MYH15, KCNH3, ITFG1, HOXA11, NTAN1, RILP, BRIP1, CENPM, NFIX, SIAH2, FREM3, CEP152, KIF19, RTCA, URB1, SSBP4, STRA8, HS3ST3A1, TRPC1, LIPM, DVL1, PPP2R1B, PCED1B, NAT9, SOST, SENP7, DHX58, CLPTM1L, ZFYVE16, KCTD5, RABGAP1, TTC21A, ZBTB45, TEKT2, EFL1, CGA, LRRC26, PHKA2, OR7D2, YEATS2, RIC8B, PGBD2, DNAH5, YTHDF1, CELSR1, HERC6, CD83, DOCK5, TLDC2, SNTB2, TRIM35, CPD, C22orf15, TBC1D9B, GAREM1, ANPEP, FAM114A1, MTMR8, CDHR5, NHS, MFSD2A, TLR1, TRIM77, RPS6KA2, LSR, CUBN, MPDZ, FAAH, SEZ6, CORIN, NEK5, DOCK3, SVEP1, ZNF26, F3, MMGT1, TTYH2, FANCI, UVRAG, PREB, SART1, AKAP8, GON7, MPG, PKD2, STON2, EOMES, DOP1A, ZNF608, VPS50, PLK3, NOD1, ADAM28, UHRF2, GPR75, SLC10A4, ISL1, CYLC2, OGG1, SYMPK, FGF16, WIF1, PLCB3, ACE, PCLO, HYKK, INTS8, SHCBP1L, CFAP45, BRD4, SERPINI1, ETFA, CIB1, SYNJ2, LGI4, NUCLEOLIN, ADAMTS4, MAN1A2, ETNK2, ADCY5, ENPP7, TRMT44, DNAH8, SEC16B, KRT16, KIF22, EIF3G, HEYL, CLIP4, MSANTD2, IGSF10, EFS, DDX60L, MATN1, HYCC1, CCDC148, L1CAM, KDM5A, CARTPT, PIEZO1, HMX2, NCF1, DNAJB7, MYO1H, EMC1, PDK2, LCN1, TMEM62, PCDHB1, WDPCP, UTRN, AGBL2, LVRN, UPF2, LRRFIP2, AMER3, RCSD1, FANCD2, DSP, TMEM266, NME8, SMTNL2, RHBDD3, MKNK2, HRH2, GPC2, ZNF569, ARHGEF11, PRIMPOL, RFXAP, KNOP1, LIPT2, ZBTB32, UBTF, SARDH, THOP1, PLEKHA5, METRN, STAG3, NSUN5, FOXP3, LAMB4, PKHD1L1, SFI1, DCBLD1, DSTYK, HOXB5, PREX2, TRPM2, SHFL, FIP1L1, YIPF3, G0S2, YJEFN3, KIF5A, TJP3, ENGASE, SRCIN1, ITGA9, ZNF629, COG7, ANKMY1, SUGCT, ESR1, ITSN1, STT3B, ANK2, FLII, FBLN2, MYOCD, NCOA7, SIGIRR, ZNF281, OGN, E2F4, MYO3A, AP1M1, MTHFSD, IRF9, UNC5B, PRXL2C, RAG1, PPIG, FAM171A1, FAM227A, RBM44, DNAJC3, F2, SPTBN5, SLC22A10, RBM26, EPC2, TAPBPL, RSF1, CAND1, GOT1L1, CCDC88C, SPEM2, KCNJ5, R3HCC1, UBA5, NMT2, EPHA5, PIWIL4, HIF1A, NUP205, ERI2, MICAL2, COL1A1, ARAP2, KIAA0586, DBP, FAT4, MAP10, ADCK2, MYORG, C1QTNF6, HIVEP3, CTSC, LCN9, NLRX1, ZFP30, EN2, GAS2L1, ZCCHC2, RELCH, PTPRO, SHANK3, DIAPH2, SLC34A1, PDE4A, PANK2, PCDHGC5, MAPT, CDC7, ARMH4, IL17RC, JAK3, EHMT2, GPR137B, CACNA1I, ZNF532, AMHR2, WNT3A, TMEM35B, MED9, CRACDL, SULT2B1, RAB42, RELN, ZNF512B, TPO, KLF4, ENTHD1, RAPSN, STAMBPL1, CTNND1, UBE2Q2, GLI1, COP1, ATP8B2, RAPGEF5, SOWAHA, ADGRG1, GPSM1, PRSS36, USH1G, OR5AS1, HHIPL1, TRPV1, IRX2, DCTN4, PPM1H, FSCN2, HOXD9, FERRY3, SETD1B, ZFYVE9, RAX, IFNK, SNX14, COL7A1, THEMIS, MTSS2, RANBP9, ADGRD2, ELSPBP1, KRABD3, PTPRM, PPM1M, SLITRK6, OPRD1, USP42, TNFRSF12A, KCNAB2, SCLY, SLC12A2, PGAP4, APBA1, TCOF1, NOTUM, ATP2A2, CBFA2T2, BAIAP3, DNAH9, HEPACAM, C2orf69, ZNF684, MBD6, NABP1, TICAM1, NBEAL2, PPFIA2, GYS2, NBN, MOXD1, SMAD3, RBM24, CAPN1, ZNF555, KCNH7, PRKCD, NOS3, KLHL14, STXBP5L, IL12RB1, YJU2B, TMEM64, KLHL17, NME6, IL17C, LRIG3, SNAP29, TRIO, ADCY3, MYO1G, PLCH1, NUBP2, HTR1A, ASTE1, CAPN7, MTCL2, NKAP, TUFT1, PRR14, SIGLEC15, RADIL, ELAC2, HSDL1, P2RY1, BCL2L12, SUMO4, TRIM28, STAC2, FBXO46, CSPP1, ZNF229, TIMM13, NR1H4, IL37, OCA2, RIOK1, HELB, NAIF1, SLITRK5, PRKCB, C1RL, SDK2, HSPG2, PTPN18, FRMD4A, SCG2, SGO2, RWDD3, TRPV3, FA2H, ZNF215, PYCR3, ARID1A, NPAS1, SYT7, PTGER2, TSLIG1, GRIFIN, CIMAP1B, ASRGL1, KLC2, SOCS3, BOD1L1, TRPV2, AMFR, CDHR4, SPRED2, THAP4, SLC26A11, TMEM126A, CHD5, CTLA4, WNT9A, COL4A2, CAMTA1, EFHC2, NCOR1, CCM2L, CAST, B3GNT6, AVPR1A, TRIOBP, NDUFB7, ALS2, LRFN1, RCOR1, EVPL, SLC13A1, PDLIM7, FBLIM1, ZNF385C, CTTN, STRIP2, HPS4, LRFN5, IQGAP3, FBXO28, TSC1, XPR1, GRIN2B, MAP3K11, RPS6KA4, ATP4A, ABCC3, MTMR3, C6orf89, UMODL1, VPS26B, TLN1, TYW2, DDX28, DNAJC10, CHP2, NEDD9, PCDH19, ABCG1, ACTR5, NOBOX, HK2, MTR, MLLT6, SCARB1, CNPY1, CNKSR3, ZNF691, ACAP1, SAMD4B, GPR55, ASAP3, GLYCTK, SNX18, PMS1, UBXN6, HLA-DQB2, PDX1, AHCTF1, TRIM8, TMC4, CLK3, INS, MAGI1, PAX8, ATP6V1C2, CABP5, PPP1R12C, CA13, WWTR1, FAM81B, GALK1, COL28A1, HECTD3, ADCY7, TASOR2, TARBP1, ASB16, RRP1B, INPP5B, LRCH2, DCTN5, DNAH1, HELLS, NT5DC2, PSMD7, KCNK4, PDE3B, MANBA, TATDN3, TUBGCP3, MALSU1, RBM45, MAST2, MERTK, ZFHX4, DUOX1, DLEC1, KDM4B, OR10T2, MLPH, SRRD, ZNF592, KRT75, BCL3, MCM3AP, JAKMIP3, OR56A1, CCDC91, FBXO34, ARHGAP22, FGF8, E2F2, HAGH, SOCS1, CCDC87, EIF4ENIF1, RTP3, DPY19L3, PRG2, RNF169, GLTP, CNGA3, FYCO1, NAT10, PRADC1, SMARCB1, GDAP1L1, TRPV6, ETV7, NWD1, NUMBL, CUL4A, FOXA3, USP49, BTBD19, CFAP65, ENTPD2, SNPH, INF2, EFEMP1, AQP3, SPNS3, CEP164, CPZ, CDH20, TMIGD2, SRD5A3, SEMA5B, ZNF746, ADCYAP1, BMPR2, ZNF341, NUP54, NEURL1, NPBWR1, TBC1D2, TFPT, TNRC6A, MIGA2, PDCD2, TLN2, GRIP1, LPAR3, FMNL1, KCNK2, TXNDC16, PSEN2, EXOC8, SATB1, MIPOL1, LAMA5, ZNRF3, KDM6B, GYG2, SIPA1L1, TNFRSF13B, COQ8A, CDC37, TMPRSS4, MGMT, TNRC6C, NHERF1, DPP7, FRMD7, STX12, RNF213, ASB14, MRGPRF, PDE3A, SH2B2, TICRR, CXorf58, DNAH7, UACA, GSX1, TRPC6, NIBAN2, UBR3, ELAVL3, GOLM2, M1AP, KIF26A, S100G, DBH, NUPR2, RPS19BP1, EMILIN3, ROS1, CLMN, RPL8, GPR119, C19orf44, ZBTB7B, ATM, MFAP2, ARID5A, POLR1C, TRPC4AP, NRXN2, ANKS1A, PRR29, TRIM45, SRRM3, MST1R, ABCA12, FNDC1, PLIN1, PLAC9, MCOLN2, ZNF404, ANGPTL1, APCDD1L, PNLDC1, TAS2R42, OR6K2, CFAP410, NIBAN3, KRT72, BTBD7, OTOL1, TYK2, L1TD1, HROB, POLD2, ADARB2, CHRNA2, ALDH4A1, PMPCB, C1orf54, CHRM5, MMS19, LRRC8E, DHX33, RTP2, IZUMO2, BCO1, CSPG4, ZZEF1, OTOG, CCDC88A, USP24, KLK15, NAPRT, SLC7A6, EPN2, RSPH6A, FLAD1, PLEC, SCUBE1, NEK4, PCDH7, DEF8, ADAMTS16, CKAP5, GRIK3, RTKN2, DUOXA1, TPPP, NTN5, RPUSD3, ZBED11, JAKMIP1, FOXM1, VPS13A, PCDH1, FIZ1, PCMTD2, LRRC30, JMY, RNF11, KCNA7, ABTB3, SH3TC1, MCAM, LCT, NBAS, KHDRBS1, HDGF, TNS2, ODAD4, SIRT2, RTN4RL2, ZBTB40, ALDH16A1, SOX9, CLASP1, TTL, POFUT1, KLHDC10, SRSF5, C4orf17, SPATA2L, FANCC, RNPEP, BRCA1, NUP160, SGMS2, PRKAG1, ATR, TCHP, ERCC6, LPAR1, GPR137C, GPR62, ITPRID1, KIF2C, POMP, ANKEF1, NAP1L5, MAMDC2, RAPGEF4, MMP15, RAB32, USP37, HIVEP1, IL16, ZNF366, PTPN3, ARHGEF12, NPHS1, PPP1R37, RYR1, ATF5, ZNF239, VWA8, OR5K4, LONP1, NDRG4, MPP1, NALF2, KIAA1671, CLDN15, OLFM1, INA, HAPSTR1, CARD11, NES, INSM2, SKOR1, FBXW8, ZNF496, ABCC6, GALNT16, UBQLNL, ABL2, CACNA2D2, ABCA13, PROP1, LZTR1, FANCE, ZNF385A, EIF2B5, SLC1A5
Column: 41598_2019_53102_MOESM4_ESM.xlsx-MG-Gene
Caption: fibres in the JH exceeded that in TB by ~15%–20% (Fig. 5C, Supplemental Figure **S3**)  Supplemental file S3

Genes (1871): DBN1, FSTL4, OR56A1, LONP1, SH3TC1, MOCS3, FOXP3, AGO2, FER1L6, FGFRL1, IZUMO2, ITGB4, MXRA5, TLN1, CFAP410, ASCL4, TBX4, SCARF2, NWD2, NRGN, USP27X, COL7A1, CTNND1, INA, NABP1, TRMT44, PVR, MT-ND2, MAST1, ADAMTS3, TBC1D19, FBLIM1, MOGAT3, PCDHGB4, FAT4, RASEF, MYH13, RELT, CACNA1E, CIZ1, SLC15A3, DVL1, DOCK6, EMC1, ZFHX4, OR5T2, ZNRF3, SCN9A, CAMKK2, COL5A1, RPS19BP1, PLK3, DUSP6, RBM10, CDH7, INTS4, ZNF474, SLC26A5, DKK3, PSPN, TRIM8, CHD6, VARS1, FMNL1, HELLS, JAK3, FRRS1, SCUBE1, GTSF1L, FIP1L1, NRCAM, FANCE, NAPSA, TEX26, ELAVL3, SCYL3, ITGAD, APC, UNC5B, APBB1IP, ANKS1A, NEU2, RAN, CCM2L, CYC1, PLVAP, IFIT5, PAXIP1, MAP7D3, NETO1, NEK1, TNS2, PDE4C, MTHFSD, ADAMTS7, ENPP7, ANKRD13D, NDUFB7, ANGPTL6, TMEM81, COL18A1, ALPK1, PTGER2, UBE2M, RNF139, HSDL1, MORC2, IQCN, CARD10, HEATR1, FGFR4, OSBP, COG5, CDR2L, LAMA5, CRB1, EFS, DHX58, NDRG4, RNF17, ATP2B1, MAP3K4, NPAS2, KIFC1, LRRK1, EDIL3, REEP3, KLHL11, OR8D2, SLC9C2, ROGDI, PPP1R21, SLC34A1, GABRA3, E2F2, LCN1, TOP3A, XRCC4, SUV39H2, CAPN15, BMP3, SNAPC4, MAML3, ADCY7, NSUN5, ARHGAP26, NR5A1, KIF26B, SPAG1, TONSL, UGCG, DPY19L3, NHERF1, HHLA1, TNRC6A, ARGFX, LAG3, TAPBPL, PSMB11, R3HCC1, CDH1, CUL4A, FAM131B, SH2D3A, RTP3, KCNA7, SYNE3, NUCLEOLIN, BRDT, NES, NTAN1, BUB1, ZNF281, SOX6, NBAS, P3H1, SPATA2L, CPD, DOP1A, ABCC8, FBN2, TBC1D2, SPEF2, CDCA7, P2RY1, FDXACB1, MTRR, RIPOR3, FOXM1, CAMSAP3, RELN, ENPP3, INF2, SERPINA10, SMAD3, KCNH7, RPGRIP1L, SH3RF3, SLC38A10, SLC2A10, UBQLN1, PPM1H, C1QL1, ZNF532, DEPDC5, TNFRSF25, SYCP2, DNAH6, UNC45A, FAAH, AP3B1, LAMA4, TEKT3, LPIN3, CACNA1D, PTPN18, PPP1R15A, DCBLD1, FES, HLCS, TNR, RAB8B, CACNA1I, KIF25, CCDC88C, IQCE, ADAM11, TIGD3, MPG, KRT72, GLTP, CFAP47, NAP1L5, CHTF18, RALGPS1, YIPF2, PDCD11, PIK3C2A, SUN1, SEMA4F, NRM, EN2, OGG1, TMC4, PDK2, SMTN, HSPA4, ANKRD16, TSLIG1, NUMBL, CDC37, SYTL2, ZYX, HEXB, CMKLR1, OR7D2, COL17A1, NPAT, SIGMAR1, HELB, BAZ2B, CLASRP, SCARB1, OCRL, PGAP4, TTYH2, PIGR, IL12RB1, RYR1, ERMARD, IMPG2, PRX, ARHGEF12, LDOC1, MAP3K11, LTBP3, IL37, HEPHL1, TFPT, EMILIN3, ARHGAP22, CUBN, FANCM, LPAR3, SLC1A5, ENDOG, MAP3K1, CHCHD3, LPCAT3, ZC3H14, BMPR2, PRMT9, ZNF35, FRMD7, MAFB, TTC8, KLK15, ZNF512B, IL18RAP, CSTF2, WDFY1, OR6C6, ABCC6, SPTBN5, ATP6V0E1, ZNF483, AFAP1L2, ZSWIM8, MAN2B2, CAND1, CENPK, CCT2, IRF9, TRIOBP, NLRP5, NAA25, SOX10, INS, TMEM161B, MAGI1, FBXL16, LLGL2, TTC21A, FAM171A1, PCDH17, PKP1, ASAP3, TEPSIN, MUC5AC, LVRN, NPFFR2, CCDC148, ANPEP, ITFG1, NUDT4, CCDC150, ADAM18, KLHDC7A, SIX6, ARAP3, CELSR1, PADI3, KCNAB2, MFSD2B, DPP7, RIPPLY3, SLC7A6, PTPN5, ATP6V0D2, ANKRD42, ARAP1, CLIP2, P2RY14, ABCB7, GAS2L1, CAPN2, INTS8, TAOK2, PYROXD1, LRIT1, ADAMTS17, SLC17A4, MROH2A, TP53BP2, DNAJC30, TNFRSF12A, STRA8, NFE2L2, MACF1, RSPH3, LRRTM1, SMTNL2, ARHGEF28, GALNT16, SLC5A7, KLHL23, HGFAC, SHANK3, TENM3, DDR1, MTCL2, ISL1, FA2H, HRH2, HNRNPA3, ZNF862, COG7, PRUNE2, APOBEC1, NKAP, S100A5, PHYHD1, SNX14, NT5DC2, KCNG1, ORAI1, AP5M1, KRT75, ITGA9, LRRC2, CD83, B4GALNT4, SLC14A2, EIF3G, RPUSD3, OTOG, CHST4, RAB42, PTBP1, SIX5, TTL, ADRM1, TLN2, ADPGK, VIM, TRIM43, ACO1, LRCH4, DOK5, L3HYPDH, NME8, SLC6A2, TMC6, MCM3AP, PRRC2A, SLC12A2, SRRM4, RFC4, CEMIP, CNGA3, SPTBN4, HMGCLL1, MFAP3, TACC3, SAMD4B, DLGAP3, DGAT1, KCP, ERBB3, PAPOLG, SLC32A1, DCLRE1A, ZBTB46, USP49, GPATCH2L, EXOC3L1, SATB1, ZNF746, SEMA4B, KIAA2013, TUBE1, CTSC, SOX11, SH3BP1, PLCB2, SLC25A45, HYKK, KLF4, OSGIN1, ZNF621, HOXC9, AP3D1, TSPAN18, PLK1, NOTCH1, NAB1, RHBDD3, EPB41L2, MED22, NUP54, NPC1, ITSN1, EHMT2, MED9, ZNF75D, PLA2G4E, LRRN4, LONRF3, KIF1A, CCDC89, EPS8L1, DEPDC1, SNAP29, FOXH1, BTNL2, DRD5, ACE2, ABCA13, ENTPD2, RPS10, ZNF366, GGT7, UBR3, LIPT2, GDF7, RASSF1, ANO2, NCOA7, ADAMTS4, TEX9, DIAPH1, CCHCR1, FER1L5, LCLAT1, ANKRD37, RANBP9, ITPRID2, ELSPBP1, ANO8, CTLA4, HERC3, SCLY, ETV7, PCM1, SLC8A2, KCNN1, USP44, CAPN8, CHGB, YIPF3, SSBP4, KEAP1, TRPC6, ZNF503, PRR7, MED13, ZMYND15, BNC2, SNED1, CD19, HTR7, SIM2, SOCS1, CFAP91, COL27A1, PSEN2, DICER1, L1CAM, NUPR2, ACACB, MLPH, AIRE, MAN1A2, NAIP, HAGHL, HIVEP3, EXPH5, EGF, OR10T2, CAMKV, LAMC1, SHANK2, FAM114A2, TUFT1, FSAF1, FAM184B, PIGL, PPP2R5B, ZFYVE16, SCAF11, LEPROTL1, TCIRG1, ERI2, DRC11, NEIL3, HEATR5A, ABCC10, RERE, CDSN, KLHL4, FLT3, PLAUR, HOXA11, ROS1, ZNF608, SH2B2, ZNF385C, MMS19, ATP8B2, HOXB8, ARHGEF11, UBXN2B, HOXD9, PTPRZ1, LENG9, IFT57, BOD1L1, WDPCP, TEAD4, USHBP1, EFEMP1, PEX16, ATP6V1C2, ZNF362, GLI1, C1orf87, PKD1L1, TNIP2, FLT4, RIC8B, UBTD1, PAX9, PPP2R1B, GPRIN1, FAM185A, ARPC5, C17orf75, DHX32, PDGFRL, GALC, KIAA1671, MFAP2, FOXA2, PNLDC1, CORIN, THSD7A, RWDD3, VPS39, DLEC1, TRIM77, FASTK, NARS1, CHD4, WWTR1, CCDC87, PPP1R37, CASS4, RABGAP1, HES3, MT-ND4L, HTRA3, NBN, MALSU1, GDAP1L1, HMCN1, RBCK1, FSHR, MROH1, MAPK9, MTMR3, DLK1, MSH2, RAMP1, SLITRK5, TMEM64, KHDRBS3, DDX51, ZNF555, RP1L1, OLFM1, KIRREL1, RAB11FIP1, ADGRA2, NDUFAF5, TECPR1, SPRED2, HYCC1, MRPL28, ODAD4, EMILIN2, VWA5B1, RIOK1, RCC1L, SEL1L, LCORL, ENGASE, BTBD7, KLHDC10, DNAAF9, AFF1, USP54, ABTB2, ATR, PARG, RCSD1, RRP8, THEMIS, REP15, MARCKSL1, FRMD4A, CFAP73, NEK4, ADGRG1, KIF26A, NEK5, NAV1, CCDC142, LTBP4, ITPR2, POLA1, MDGA1, GABRR3, H1-1, CLPTM1L, XPR1, ADAMDEC1, SENP7, VCPKMT, MYCBP2, FLAD1, ARHGAP6, MMEL1, WDR31, MTR, FAM227A, DOCK5, C19orf44, VWA8, TSR3, SLC19A2, GOLGA5, SMYD2, DDX11, MARK4, ADCK2, REV1, SIAH2, TICAM1, DHX33, AMHR2, TXLNG, ABCC3, TICRR, SOX30, BAIAP3, NIBAN3, SCN4A, UBXN6, SIGLEC15, HMGB2, MAP7D1, CSNK1G2, SNTB1, SMARCA2, GJA9, TCHP, NALF2, MAGEE2, CALHM2, C2orf69, KLHL40, REXO4, VPS50, RNF186, KLB, PALB2, PGBD2, CACNA1B, CNKSR3, SFI1, E2F4, JAKMIP1, ANKMY1, XRN2, TMEM132A, ADARB2, NCF1, USP43, HEYL, OR6K2, ARID1A, POP4, PREX2, TRAF5, PYY, NKX2-5, PDZD2, BRF1, FCRL3, HINT1, MEN1, VPS13B, STON2, FAM53B, NFRKB, FIZ1, ZNF292, PDCD2L, ZZEF1, LRRC28, EFL1, PIEZO1, FLRT1, RANBP2, CCDC88A, BTBD19, GBX2, MATN1, MDC1, CLYBL, YJEFN3, CDS1, QTGAL, RIMOC1, GPR137B, WIF1, CNTNAP4, SLC60A1, CTDNEP1, STAG3, TEP1, PHOX2B, NPHS1, SUMO4, CDX2, OR51S1, CA13, EXD1, ZNF260, OGFOD2, SEZ6, CAMK1G, MPL, CCDC138, CACNA1H, GRIP1, MROH2B, PGLS, OTOL1, VPS51, NISCH, NKX2-1, PEG10, MAST2, CES2, RASIP1, CHRM3, TTC24, GJC1, KMT2A, CLTB, TADA2B, HECTD3, OTP, NUAK2, GRIN3A, RTN4RL2, NYAP1, CPNE1, SYNE1, SRD5A3, PPFIBP1, DFFB, MAP1A, EML5, TCAP, VSIG4, CWH43, MSH4, USPL1, LBP, PLEKHB1, ZAP70, ALS2, TXNRD1, OBSCN, ABHD18, SLC67A2, AGA, CTTN, ABCB10, SRRM3, TAF1C, UBQLN3, TNFRSF13B, ACE, SPEN, MBLAC1, KIF19, AMER3, AP3B2, DNAJB7, SON, TRIM67, RIF1, MAPK11, CNTN2, SUPV3L1, NOC4L, HIVEP1, OR8B8, DUSP2, PAX8, GGA1, DBNL, DACH1, FABP12, INAVA, MON1B, COL1A1, EXT2, FGF20, NHERF2, MLH3, EIF2B5, UNC50, DDX28, CLEC4F, CRYBA2, UACA, TBC1D16, ODAD2, DDX60L, PHC1, HRC, RPS19, ABO, KCNK4, FASTKD1, RCOR1, MERTK, CAMLG, COL4A2, MYO1B, ZNF212, LMTK2, CARD11, B3GNT9, KIF22, PRXL2B, PRIMPOL, COQ8A, WNK2, NTN4, SLC28A1, POMGNT1, CDH12, NUP160, PCDHGC5, MAD2L1BP, PCDHB1, RIN2, ADCYAP1, LRIG3, CALHM1, ASPM, CCDC158, NUBP2, ST3GAL6, FOCAD, AMDHD1, MRPS23, RABL6, RASA1, PTPN21, AGGF1, RPUSD4, PDE3B, RAPGEF5, KCTD5, PLEKHG3, CIMIP4, NAPRT, USP6NL, HAPSTR1, ASB16, PTDSS2, SLC16A12, FYB2, LTA4H, PDX1, CPT1C, SUCLG1, FAM50B, MIPOL1, LPAR1, BCL2L12, DNAAF5, PGF, SCN7A, HS3ST3A1, RAI14, CCDC39, TEX13A, C4orf17, CHRNE, HIF1A, LRRC8B, PPIG, TYK2, CHP2, PKD2, INPP5B, NXN, SEC23IP, C1RL, TRPV3, TBC1D32, RELB, PDCD2, BRIP1, CPZ, AQP3, VPS13A, CACNA2D2, CACNA1F, DOT1L, RNF145, ABCG4, TMEM270, AKAP8, UBE3C, RBM45, AGT, CCDC59, ZBTB45, RPS6KA2, TMEM130, IGF2, ETNK2, ZNF556, VIP, MYO5A, ZNF274, JPH2, OPRD1, EMC9, HOXC10, FAM111A, RADIL, FSCN2, ZBTB32, ATP6V1G1, SGO2, TPP1, AP2B1, USP19, MTSS2, NPAS1, NRP1, COL16A1, B4GALT6, NSMCE3, VASN, LRFN1, IL10RA, SYNCRIP, LRRC30, CSPP1, NTN5, CHRDL2, MRTO4, FGA, NAGPA, ADCY10, ACAN, DEF8, KCNH3, RAB24, IFT54, TOMM34, DNAH10, GPR55, TPCN2, KY, PCDH7, GLIS2, TNC, MRNIP, OR52B6, ROPN1L, FAM20A, MDN1, VPS26B, RXFP1, LMO1, IGSF9B, AKNA, ACACA, MX2, IRS1, ZMIZ2, TSGA10, MAPT, UMODL1, NIBAN2, UBTF, UFM1, RFT1, HEPACAM, SDC1, ACOT4, PROP1, TASOR2, RANBP17, YJU2B, ANO6, MPP1, PMPCA, CDC25B, TMEM266, ARHGEF37, DLAT, MOXD1, PCMTD2, EOMES, CMTM2, C1orf54, SNTB2, PLCD3, KLF9, DNM1, MBD6, ELAC2, DUSP8, TBC1D9, PARP4, SEMA5B, COL5A3, TNFAIP2, MLXIPL, DDX55, PENK, SGMS2, HACD2, DSTYK, RLIG1, TMEM62, FERRY3, DTX3L, TANGO6, VPS9D1, ENPEP, UBA5, RAB33A, PSMD7, BLTP3A, AFAP1, CPAP, GTPBP1, SIPA1, PLEKHG2, GTPBP2, HNRNPU, EPN2, STX12, MN1, TMC5, UCK2, USE1, PAPLN, LRRCC1, ZBTB40, ANKEF1, GHDC, ATP4A, NCKAP5L, KNOP1, OTC, SLC23A1, SHCBP1L, RAPSN, STK17A, ACTR5, CDAN1, HAPLN2, DNAI3, GYG2, LUC7L3, LMNB1, KDM5A, NCOR2, ABAT, ARMH4, ADCK5, NCOR1, CD5, MBL2, IRGQ, PRKAG1, MRPS30, TIMM13, HAGH, SLC23A3, FKBP7, CBFA2T2, TENT2, PYCR3, TTLL10, ZNF829, ANKDD1A, CPSF1, LRCH2, GLYCTK, PRKCB, BNC1, TNKS, PDLIM7, AURKC, CAPN11, IGSF3, ERMN, ADAM17, FLNC, PHKA2, ZNF793, SLC26A4, SRSF5, ALDH4A1, PRSS16, PSMD3, LMO3, SAMD15, SLC25A29, KIAA1549, RSPH6A, EPC2, DNAH7, ZPBP2, ATP13A3, CCDC146, DCTN4, GPR137C, CLPTM1, XYLT1, KNDC1, RSPH9, LAMB1, NSF, MEFV, ZCCHC2, IQGAP3, MIGA2, ABHD5, TUBGCP3, PBX2, MOGAT2, SCG2, DYRK1A, TCEA2, TRIM33, CDH26, UNC119B, PEX6, KLHL33, ABLIM3, OR9A2, STAT4, KRT16, DNAJC10, PSAT1, GDPD4, FHDC1, EPHA5, CSMD3, BRF2, RPS6KA4, POF1B, ART5, NOVA2, MGMT, FAM124B, INHBE, GRIN2B, TBC1D17, TMPRSS5, JMY, AGPS, GLB1, NRAP, PEAR1, L1TD1, TKTL2, CD74, ARMCX5, TJP3, SIGIRR, TMEM126A, ZNF408, PTPN13, PLD2, DDX60, CTSZ, SURF2, MYH15, SIVA1, ZNF629, ESPN, GNS, OR6C70, MYH7B, SNX18, SPEM2, UBQLNL, KANK4, HLA-DQB2, CLDN15, RBM44, PCED1B, TDP1, CFAP65, ZNF575, AKAP8L, KLHL42, WDR27, RHOV, IL1RN, NWD1, KRTAP24-1, GPI, BRAT1, RNF7, PEDS1, TDRD3, IL12A, CYP2W1, LNP1, KCNS1, ALDH1L2, ZSWIM9, PANK2, NRXN2, UPF2, UTP25, RNF123, LRCH1, ZNF341, ARNT2, LRFN3, ANKRD49, CACNG4, TTC17, OR12D3, SLC6A3, UBE2Q2, HGH1, CEP170B, MMP15, PLAC9, PRCP, COL26A1, OR56B1, HROB, ARHGEF19, CPXCR1, EMILIN1, SYNM, CDHR5, JAKMIP3, AUTS2, TMEM17, OR5K4, FAT1, PTCH2, ZFYVE9, ERGIC2, FITM1, DRAM1, KIAA0319L, CCT8, FAHD1, KIF2C, MAP4K5, ASTE1, TXNDC11, IFIT1, SNAPC3, ADD1, GRIK4, PMS1, FAM114A1, SART1, ANKAR, TNS1, RYR2, AMFR, ERBIN, PRKAB2, RAB20, DOCK3, SYT7, ATP5ME, FSCN1, EME2, DNAH9, RUFY4, CCDC112, ADAM19, PTPRQ, C6orf89, SIRT2, NPBWR1, GALK1, TRIML2, C2orf68, BNIP5, B3GNT5, POLR1C, KLHL17, ATP2A2, CABIN1, GOLIM4, ZBTB7B, IRX2, PCNT, MYO1G, HOXB2, FBXO28, CRACDL, WNT3A, ABCA8, ZAN, KRABD3, CAST, F5, FAM120B, DRG1, AOC2, ARSJ, GADD45G, TTLL4, FGF8, ORC3, ETV4, POFUT1, SLC5A5, CIAO2A, TRIM45, IBTK, LRWD1, AGAP2, GABRE, MICAL2, CCDC91, SMARCB1, MRPS18B, TSKS, DNASE1, GGACT, HUWE1, B3GNT6, HMX2, HOXB5, SKOR1, ITGA2, FANCI, SDK1, GPR143, EGR4, DISP3, NCKIPSD, EVPL, RTCA, HHIPL1, NTN1, ZNF404, ADAMTS16, CFAP157, HAND2, SSTR3, PTPRO, ZSCAN23, POLM, APOL6, LRRC8E, MMP12, KIF21B, MMS22L, PLA2G6, CEBPZ, HECTD1, HOXD13, PTPDC1, ZFP30, BLOC1S5, MYCT1, COP1, PRR14, RNFT2, OR56A3, NAT10, SLCO2A1, NME6, RWDD2B, NPSR1, ZNF648, PLEKHA5, P4HTM, MICU3, MAP3K6, PEX2, PTPRN, MYO15A, USP28, CEP131, FBRS, CRHBP, ADGRF1, MAPK8IP3, TKFC, EBNA1BP2, DOP1B, TTC21B, IGFBP3, SLC13A1, SCIN, COA7, ABCG5, TRAP1, CHRNA2, IARS2, STAC2, KDM4B, ABTB3, MKNK2, CEP250, FGF21, STT3B, RAPGEF4, MTMR8, RESF1, RSF1, JCAD, SOST, ENDOD1, GPR119, WDR46, OPRM1, KLHL14, SEC16A, YEATS2, IL16, TOP2A, MIMS2, XRN1, TMEM35B, TRADD, WWP1, TNRC6C, CCDC181, GSX1, RNF10, SYNJ2, PLXNA2, WDR72, SLC10A4, C12orf56, LRRC26, TROAP, HSPG2, SLC39A12, MMP9, RAX, PCDH1, CDH22, CAMK2B, WNT9A, FGD5, INTS15, ETFA, GCKR, NBEAL2, FKBP6, IRF2BPL, USH2A, ZNF496, ARHGAP18, CCBE1, PPP1R12C, KCNK2, ATOSA, GPC2, FREM3, TNFRSF21, KIAA1755, PLBD2, METRN, IDUA, KLHDC9, FBXO10, SPTB, GTF2H1, ESPNL, DOCK10, ABCA4, FBXL14, BCLAF1, SHF, NIPBL, IGHMBP2, PADI6, SLC18A1, AKAP17A, MAPK4, PCDH8, DMXL2, CNPPD1, SETD1B, TRIM40, FREM1, CDH20, MECR, IFNK, NAGA, SLC34A2, SYCP1, CC2D1A, ZWILCH, SETD5, COMP, APBA1, ELP2, TATDN3, TNRC6B, INSM2, DSP, TAAR6, ATF5, ABCF1, MOGS, EXOC8, EFHC2, ENTHD1, PER2, DYNC1H1, TRPV1, TFAP4, ADCY5, TMIGD2, KIFC2, MCOLN1, ZNF526, HMCN2, PLEKHA4, CLEC1A, ATM, SPP2, VAT1, GIT2, TBXT, BCO1, DHX15, M1AP, KDM6B, C1QL3, OPLAH, MPDU1, BRIX1, IL40, HSPB9, PDE4A, HJURP, NEFM, AP1M1, TMEM87A, COPA, VPS13D, ENOSF1, BAHCC1, TNFSF15, PPL, BMP1, PTPRM, IPO4, PHRF1, MAP10, ARL4C, FBRSL1, KIF5A, CMAS, IFT122, FLII, TCF25, PCDHA3, BCAN, NIPA1, BIRC6, LARGE2, NT5DC1, CCN6, CARTPT, PCLO, HK2, GABRP, CLIP4, DACT2, ATP11C, RILP, MCAM, ETHE1, MYO1H, MEGF11, ESR1, FBH1, DALRD3, MMADHC, MTCH2, CDC7, SDS, EP400, NR3C1, OGN, ZNF239, SELP, IMPA2, GAREM1, PREB, PCDHA1, PRG2, ASPG, CIC, QSOX2, PLCB3, SP6, MPDZ, DACT3, ESPL1, AFAP1L1, TBC1D1, PLIN1, CFAP45, TAFA3, SPAG16, ITPRID1, RNPEP, UFL1, INTS1, ZNF26, NEO1, BEST3, ATF6B, HADH, SFSWAP, GUCA1C, ATP2A3, SMPD3, TRPC1, SLC19A1, ABHD17A, CLK3, TSC1, FHIP2A, TRIM28, USP24, MCOLN2, CDC20, HTR1A, CACNA1A, ACSS3, TMEM248, PPP4R3B, FOXP4, MYO3A, UTRN, GCM2, NLRX1, LRRC75A, MLLT6, PLEKHH1, ASTL, UHRF2, SOWAHA, CLNK, APCDD1L, SRCIN1, CAPRIN2, RNF213, KCNS3, PPM1M, NEURL1, RPL10A, TRPC3, WDR74, UVRAG, CAPN1, F3, RECQL, LRP8, NFIX, LSG1, RTKN2, ODR4, FAM194C, RUSC2, SPATA7, KCNK6, CDH16, IDNK, CDON, GNAT3, SLC16A13, RAB32, COL6A3, CHEK2, OR6S1, CCDC197, TDRD1, COQ6, GRM6, CDCP1, PLCH1, LNPEP, LIMD1, ATP13A5, TRPC4AP, SOX8, DHH, CIMAP1B, CEP152, ZNF219, NPFFR1, SLC16A11, CDKN2A, CEP57, FIRRM, SYNRG, RIN1, CLPX, HCRTR1, CEP97, FBXO46, SPNS2, ADAM33, CLASP1, RRP1B, NOS3, AHCTF1, HYI, PRSS36, CLPP, LCN9, RPL8, ASPRV1, GRIFIN, POMP, ZBED11, RFXAP, TYSND1, PPP1R13L, SPPL2C, CAMTA1, HECW1, BTBD2, C16orf78, JPH3, NMT2, RTP2, F2RL2, PLEC, OR9G4, AVPR1A, MSANTD2, COL28A1, CTF1, SCRIB, LIPE, RANBP3, LRRC71, ZNF846, GTPBP3, PPFIA2, HSD17B14, TTC9, DNAH8, MEGF8, CYTL1, SUGCT, RBM26, KIAA1210, FBLN2, EDA, RUNDC3A, TMEM245, KLC2, SLAMF9, DHX8, DEF6, AGMO, ULK1, DBP, GPR62
Column: 41598_2019_53102_MOESM4_ESM.xlsx-MJ-Gene
Caption: fibres in the JH exceeded that in TB by ~15%–20% (Fig. 5C, Supplemental Figure **S3**)  Supplemental file S3

Paper: PMC6853925 (part 6 of 8)
